Paper: PMC7809910
Gene lists read by software from the paper's tables and supplementary files (Rummagene). Names were converted to human gene symbols, whatever the organism studied; row order is not kept.

Column: mmr-23-03-11824.nxml--Genes
Caption: all genes with significant alterations in both the GO and pathway analyses (Fig. 8, **Table III**)  Top 10 genes in Signal-Net analysisKRASPLCB1PLCB4MAPK8FOSMAPK13LRP5RRAS2ACTN4COL6A2
Genes (5): FABP3, GAPDH, GPC3, IGF1, TGFB2

Column: mmr-23-03-11824.nxml--Gene_symbol
Caption: all genes with significant alterations in both the GO and pathway analyses (Fig. 8, **Table III**)  Top 10 genes in Signal-Net analysisKRASPLCB1PLCB4MAPK8FOSMAPK13LRP5RRAS2ACTN4COL6A2
Genes (10): ACTN4, COL6A2, FOS, KRAS, LRP5, MAPK13, MAPK8, PLCB1, PLCB4, RRAS2
